Paper: PMC5057412
Gene lists read by software from the paper's tables and supplementary files (Rummagene). Names were converted to human gene symbols, whatever the organism studied; row order is not kept.

Column: 12862_2016_774_MOESM2_ESM.xlsx-Sheet1-Unnamed_3
Genes (6): BDNF CXCR4 MT-CO1 MT-ND2 SLC8A1 SLC8A3
